Paper: PMC7950113 (part 6 of 9)
Source: Rummagene, which extracts columns of genes from supplementary tables. Genes are given as human symbols even where the study used another organism, and not in the table's order.

Column: mmc4.xlsx-12-A2234D_Comparisons-Unnamed_1
Caption: Supplemental Table S3
Genes (2283): AAAS, AACS, AARS1, AARS2, AASDHPPT, AASS, ABCB1, ABCB7, ABCD3, ABCE1, ABCF1, ABCF2, ABCF3, ABHD10, ABRAXAS2, ACAA2, ACACA, ACADM, ACADSB, ACAT1, ACAT2, ACBD3, ACIN1, ACLY, ACO2, ACOT1, ACOT7, ACOT8, ACOX1, ACP1, ACSF3, ACSL3, ACTB, ACTBL2, ACTL6A, ACTN1, ACTN4, ACTR1A, ACTR2, ACTR3, ADAM10, ADAR, ADAT3, ADD1, ADPRS, ADRM1, ADSL, ADSS2, AFDN, AFG2B, AFG3L2, AFTPH, AGK, AGPAT1, AGPS, AGRN, AHCY, AHCYL1, AHCYL2, AHSA1, AIFM1, AIMP1, AK1, AK2, AK6, AKAP1, AKAP12, AKAP13, AKAP8, AKR7A2, AKT1, AKT1S1, AKT2, AKT3, ALB, ALDH18A1, ALDH1A2, ALDH1B1, ALDH3A2, ALDH4A1, ALDH5A1, ALDH7A1, ALDH9A1, ALDOA, ALDOC, ALG1, ALG2, ALYREF, AMPD2, ANAPC7, ANK2, ANK3, ANKHD1, ANKIB1, ANKLE2, ANKRD17, ANKRD52, ANKS1A, ANLN, ANP32E, ANXA1, ANXA11, ANXA2, ANXA3, ANXA4, ANXA5, ANXA6, ANXA7, AP1G1, AP1M1, AP1S2, AP2B1, AP2M1, AP3B1, AP3D1, AP3S1, APAF1, APBA2, APEX1, API5, APIP, APLP2, APMAP, APOD, APPL1, APRT, ARCN1, ARF4, ARF5, ARFGAP1, ARFGAP3, ARFGEF3, ARG1, ARGLU1, ARHGAP17, ARHGAP21, ARHGDIA, ARHGEF1, ARHGEF2, ARHGEF5, ARID1A, ARIH1, ARIH2, ARL2, ARL3, ARL6IP5, ARL8B, ARMC6, ARPC2, ARPC4, AS3MT, ASB6, ASCC2, ASCC3, ASF1A, ASNS, ASPH, ASPSCR1, ASS1, ATAD1, ATAD3A, ATAD3B, ATE1, ATG2B, ATG3, ATG4B, ATG7, ATG9A, ATIC, ATL1, ATL2, ATP13A1, ATP1A1, ATP1B3, ATP2A2, ATP2B1, ATP2B4, ATP5F1A, ATP5F1B, ATP5F1C, ATP6V1A, ATP6V1B2, ATP6V1H, ATPAF2, ATRIP, ATRN, ATXN10, ATXN2, ATXN2L, AUP1, AVEN, B3GALT6, BABAM1, BACH1, BAG2, BAG5, BAZ1B, BCAT1, BCCIP, BCL10, BCLAF1, BCR, BCS1L, BID, BIRC6, BLM, BMP1, BMS1, BOD1L1, BOLA2, BPNT1, BRF1, BRIP1, BTAF1, BTF3, BTF3L4, BUB1, BUB1B, BUB3, BYSL, BZW1, BZW2, C1QBP, C2CD5, C5orf22, CA2, CAD, CALCOCO1, CALM1, CALML5, CALR, CALU, CAMK2D, CAND1, CAND2, CANX, CAP1, CAPN1, CAPN2, CAPRIN1, CAPZA1, CAPZA2, CAPZB, CARM1, CARS1, CARS2, CASK, CASP14, CASP3, CASP8, CAST, CAT, CBR1, CBS, CBX3, CC2D1A, CCAR2, CCDC12, CCDC124, CCDC47, CCDC50, CCDC6, CCDC97, CCM2, CCPG1, CCT2, CCT3, CCT4, CCT5, CCT6A, CCT7, CCT8, CDC123, CDC34, CDC37, CDC5L, CDIPT, CDK1, CDK12, CDK2, CDK4, CDK5, CDK5RAP3, CDK6, CDK9, CDKAL1, CDKN2AIP, CDS2, CENPM, CEP170, CEP43, CEP55, CEP97, CFAP20, CFL1, CFL2, CHAC2, CHAF1A, CHCHD3, CHD1, CHD4, CHD7, CHD8, CHEK2, CHERP, CHID1, CHM, CHML, CHORDC1, CHPF, CHPF2, CHRNA5, CHST14, CHTF18, CHUK, CIAO1, CIC, CIP2A, CIRBP, CKAP4, CKAP5, CKB, CKMT1A, CLASP1, CLASP2, CLCC1, CLIC1, CLIC4, CLNS1A, CLPB, CLPP, CLPTM1L, CLPX, CLTA, CLTC, CLU, CLUH, CMAS, CMPK1, CNBP, CNDP2, CNN3, CNOT1, CNOT12, CNP, CNPY2, COCH, COG8, COL14A1, COLGALT1, COMT, COPA, COPB1, COPB2, COPE, COPG1, COPG2, COPS2, COPS3, COPS4, COPS5, COPS6, COPS7A, COPS7B, COPS8, COPZ1, COQ8A, CORO1C, CORO7, COTL1, COX5A, CPNE1, CPNE3, CPOX, CPSF1, CPSF2, CPSF3, CPSF6, CPVL, CRELD2, CRLF3, CRNKL1, CRTAP, CRYZL1, CS, CSDE1, CSE1L, CSK, CSNK2A1, CSNK2A2, CSNK2B, CSTF1, CSTF2T, CSTF3, CTBP2, CTDP1, CTNNA1, CTNNB1, CTNND1, CTPS1, CTSD, CTTN, CTTNBP2NL, CTU2, CUL1, CUL2, CUL3, CUL4A, CUL4B, CUL5, CWF19L1, CYB5R3, CYFIP1, CYFIP2, CYRIB, DAD1, DARS1, DARS2, DBN1, DBNL, DBR1, DCAF11, DCAF5, DCAF6, DCAF7, DCD, DCPS, DCTN1, DCTN2, DCTN5, DCTPP1, DDB1, DDI2, DDOST, DDRGK1, DDX1, DDX17, DDX19B, DDX21, DDX23, DDX39A, DDX39B, DDX3X, DDX42, DDX46, DDX47, DDX5, DDX50, DDX55, DDX56, DDX6, DEK, DENND4A, DENR, DERA, DFFA, DGKH, DHCR24, DHCR7, DHRS7, DHX15, DHX16, DHX30, DHX34, DHX36, DHX38, DHX57, DHX9, DIABLO, DIAPH1, DIAPH3, DICER1, DIDO1, DIP2B, DIS3, DLAT, DLD, DLGAP5, DLST, DMAC2, DNAH5, DNAJA1, DNAJA2, DNAJA3, DNAJB1, DNAJB11, DNAJB12, DNAJB2, DNAJB6, DNAJC10, DNAJC11, DNAJC2, DNAJC3, DNAJC7, DNAJC9, DNM1L, DNM2, DNMT1, DNTTIP2, DOCK11, DOCK7, DPH1, DPH2, DPM1, DPP8, DPYSL2, DPYSL3, DPYSL5, DRG1, DRG2, DSC1, DSC2, DSC3, DSG1, DSG2, DSP, DTL, DTYMK, DUS1L, DUSP3, DUT, DVL2, DYNC1H1, DYNC1I2, EARS2, ECD, ECE2, ECH1, ECHS1, ECI2, ECPAS, EDC4, EDEM3, EDRF1, EEA1, EEF1D, EEF1G, EEF2, EEF2K, EFHD2, EFTUD2, EGLN1, EHBP1, EHD4, EIF1AX, EIF2AK4, EIF2B2, EIF2B3, EIF2B4, EIF2B5, EIF2D, EIF2S1, EIF2S2, EIF2S3, EIF3A, EIF3B, EIF3C, EIF3D, EIF3E, EIF3F, EIF3G, EIF3H, EIF3I, EIF3J, EIF3K, EIF3L, EIF3M, EIF4A1, EIF4A3, EIF4B, EIF4G1, EIF4G2, EIF4G3, EIF4H, EIF5, EIF5A, EIF5B, EIF6, ELAC2, ELAVL1, ELMO1, ELP1, ELP2, ELP3, ELP4, EMC1, EMC2, EMC3, EMC4, EMC8, EMD, EMG1, EML1, EML4, ENAH, ENO1, EOGT, EPB41L2, EPB41L3, EPHX1, EPPK1, EPRS1, EPS15, EPS15L1, ERAP1, ERCC3, ERCC6L, ERLEC1, ERLIN1, ERLIN2, ERO1A, ERO1B, ERP29, ERP44, ESPL1, ESYT1, ESYT2, ETF1, ETFA, ETFB, EXD2, EXOC2, EXOC4, EXOC7, EXOC8, EXOSC2, EZR, FABP5, FAF1, FAF2, FAM120A, FAM120B, FAM241A, FAM91A1, FANCD2, FANCI, FARSA, FARSB, FASN, FASTKD5, FBL, FBN2, FBXO2, FBXO22, FBXO30, FBXO9, FBXW9, FDFT1, FDXR, FEN1, FERMT2, FH, FHIP2A, FHL1, FIBP, FIGNL1, FKBP10, FKBP3, FKBP4, FKBP5, FKBP8, FKBP9, FLAD1, FLG, FLG2, FLII, FLNA, FLNB, FLOT1, FLOT2, FMR1, FNBP1, FOXRED2, FRG1, FSCN1, FTO, FTSJ3, FUBP1, FUBP3, FUCA2, FUS, FXR1, FXR2, G3BP1, G6PD, GABPA, GADD45GIP1, GALK1, GALNT2, GANAB, GAPDH, GAPVD1, GART, GATAD2A, GATD3, GBF1, GCLM, GCN1, GDI1, GDI2, GEMIN4, GEMIN5, GFM1, GFPT1, GFPT2, GGCT, GGH, GGNBP2, GID8, GIGYF2, GINM1, GINS1, GIT1, GIT2, GK3, GLA, GLDC, GLMN, GLOD4, GLRX3, GLUD1, GLUL, GMDS, GMPPA, GMPS, GNA11, GNA14, GNAI1, GNAI2, GNAI3, GNAQ, GNAS, GNAZ, GNE, GNL1, GNL2, GNL3, GNPAT, GNPDA1, GOLGA2, GOPC, GOT1, GOT2, GPATCH2, GPD1L, GPD2, GPHN, GPI, GPKOW, GPN1, GPN3, GPS1, GPX1, GRAMD1A, GRB2, GRHPR, GRIPAP1, GRPEL1, GRPEL2, GRSF1, GRWD1, GSDMA, GSK3A, GSK3B, GSN, GSPT1, GSPT2, GSR, GSTM2, GSTM3, GSTP1, GTF2B, GTF2I, GTF3C1, GTF3C3, GTF3C4, GTF3C5, GTPBP1, GTPBP2, GTPBP3, GTPBP4, GUSB, H2AX, H2BC21, H2BC26, H4C1, HACD2, HACD3, HACL2, HADH, HADHA, HADHB, HARS1, HARS2, HAT1, HAUS1, HAUS4, HAUS6, HAUS8, HAX1, HBS1L, HDAC2, HDAC6, HDDC2, HDGF, HDGFL2, HDLBP, HEATR5B, HECTD1, HECTD3, HELLS, HERC5, HEXB, HEXIM1, HGH1, HGS, HIBCH, HK1, HK2, HLA-A, HLA-B, HLA-C, HLA-G, HMGCL, HMGCS1, HMGN2, HMGN3, HMMR, HNRNPA1, HNRNPA2B1, HNRNPA3, HNRNPAB, HNRNPC, HNRNPD, HNRNPDL, HNRNPF, HNRNPH1, HNRNPK, HNRNPL, HNRNPM, HNRNPR, HNRNPU, HNRNPUL1, HNRNPUL2, HOOK1, HPF1, HPRT1, HRNR, HS1BP3, HSD17B12, HSD17B4, HSDL1, HSDL2, HSP90AA1, HSP90AB1, HSP90B1, HSPA14, HSPA1A, HSPA2, HSPA4, HSPA4L, HSPA5, HSPA6, HSPA8, HSPA9, HSPB1, HSPBP1, HSPD1, HSPH1, HTATSF1, HTRA1, HTRA2, HTT, HUWE1, HYOU1, HYPK, IAH1, IARS1, IARS2, IBA57, IDE, IDH1, IDH2, IDH3A, IFIT5, IFRD1, IGBP1, IGF2BP1, IGF2BP2, IGF2BP3, IK, IKBIP, IKBKG, ILF3, ILKAP, IMMT, IMPA2, IMPDH1, IMPDH2, INF2, INHBE, INPP5F, INPP5K, INTS2, INTS3, IPO4, IPO5, IPO7, IPO8, IPO9, IQGAP1, IQGAP2, IQSEC1, IRAK1, IRF2BPL, IRGQ, IRS4, ISYNA1, ITGAV, ITGB1, ITPA, ITPK1, ITPR3, IVD, JMJD6, JMY, KARS1, KAT7, KATNA1, KCMF1, KCTD12, KDM5C, KHSRP, KIF11, KIF1A, KIF1B, KIF1C, KIF2A, KIF2C, KIF4A, KIF5B, KIF5C, KIFBP, KLC1, KLC2, KPNA1, KPNA2, KPNA4, KPNA6, KPNB1, KPRP, KRI1, KRT1, KRT10, KRT13, KRT14, KRT15, KRT16, KRT17, KRT18, KRT19, KRT2, KRT33B, KRT4, KRT5, KRT6A, KRT6B, KRT6C, KRT76, KRT77, KRT78, KRT79, KRT8, KRT80, KRT85, KRT86, KRT9, KTN1, L2HGDH, LAGE3, LAMB1, LAMB2, LAMB3, LAMC1, LANCL1, LANCL2, LARP1, LARP4, LARP4B, LARP7, LARS1, LARS2, LAS1L, LASP1, LBR, LCMT1, LCP1, LDHA, LDHB, LDLR, LETM1, LGALS3, LGALS3BP, LGMN, LIMD1, LIN7C, LLGL1, LMAN1, LMF2, LMNA, LMNB1, LMNB2, LONP1, LPCAT1, LPL, LRBA, LRP1, LRP8, LRPAP1, LRPPRC, LRRC40, LRRC47, LRRC59, LRRFIP1, LRSAM1, LSG1, LSM1, LSM14A, LSM2, LTA4H, LTBP1, LTN1, LTV1, LUC7L, LUC7L2, LUC7L3, LUZP1, LYN, LYRM7, LYZ, MACF1, MACROH2A1, MAD2L1, MAEA, MAGED2, MAGT1, MALSU1, MALT1, MAMDC2, MAN2B1, MAOA, MAP1B, MAP1S, MAP2K1, MAP2K2, MAP2K3, MAP3K4, MAP3K7, MAP4, MAP4K4, MAP7, MAPK1, MAPK3, MAPK9, MAPRE1, MARCKS, MARCKSL1, MASTL, MAT2A, MAT2B, MATR3, MAVS, MBD3, MCCC2, MCM2, MCM3, MCM4, MCM5, MCM6, MCM7, MCMBP, MCU, MDC1, MDH1, MDH2, MDN1, ME1, ME2, MEPCE, MESD, MET, METAP2, METTL13, METTL2B, MFAP3, MFN2, MGA, MIA2, MIA3, MICALL1, MICU2, MIER1, MINDY3, MKRN2, MLEC, MLF2, MLH1, MMS19, MOCS2, MOCS3, MOGS, MON2, MPG, MPP2, MRE11, MRI1, MRPL11, MRPL18, MRPL39, MRPL43, MRPL45, MRPL47, MRPL9, MRPS2, MRPS21, MRPS26, MRPS28, MRPS5, MRPS9, MRTO4, MSH2, MSH3, MSH6, MSN, MSTO1, MT-CO2, MTA1, MTA2, MTA3, MTAP, MTDH, MTFP1, MTFR1L, MTG1, MTHFD1, MTHFD1L, MTHFD2, MTIF2, MTMR1, MTMR11, MTMR12, MTMR2, MTMR3, MTMR9, MTPAP, MTR, MTREX, MTX1, MVD, MYBBP1A, MYH10, MYH14, MYH9, MYL12B, MYO10, MYO1B, MYO1C, MYO1D, MYO1E, MYO5A, MYO5B, MYO6, MYO9B, MYSM1, N4BP1, NAA10, NAA15, NAA16, NAA25, NAA30, NAA35, NACA, NACC1, NADSYN1, NAE1, NAMPT, NANP, NANS, NAP1L1, NAP1L4, NAPA, NAPG, NARS1, NASP, NAT10, NCAM1, NCAPD2, NCAPG, NCAPG2, NCAPH, NCBP2, NCDN, NCKAP1, NCKIPSD, NCLN, NCSTN, NDC80, NDRG1, NDRG3, NDUFA10, NDUFA13, NDUFA2, NDUFAF3, NDUFAF4, NDUFS1, NDUFS2, NDUFS3, NDUFV1, NDUFV2, NECAP2, NEDD4L, NEDD8, NEFL, NEK3, NEK9, NELFB, NELFE, NEMF, NEMP1, NEU1, NEURL4, NFATC4, NFKB2, NFX1, NFXL1, NHERF1, NHLRC2, NIBAN1, NID1, NIFK, NIT1, NLE1, NLN, NME1, NMT1, NMT2, NNT, NOB1, NOC4L, NOL11, NOM1, NOMO2, NONO, NOP2, NPEPPS, NPLOC4, NPM1, NR2F2, NRAS, NRDC, NRDE2, NSF, NSFL1C, NSUN2, NT5C2, NT5DC2, NTMT1, NTPCR, NUCB1, NUCB2, NUCLEOLIN, NUDC, NUDCD2, NUDT11, NUDT4, NUDT5, NUMA1, NUP107, NUP133, NUP155, NUP210, NUP50, NUP93, NXF1, NXN, OAT, OCRL, OGA, OGFR, OGT, OLA1, OPA1, OPTN, ORC5, OS9, OSBP, OSBPL1A, OSBPL3, OSBPL8, OSBPL9, OSGEP, OTUB1, OTUD5, OTULIN, OXCT1, P3H1, P3H3, P4HA1, P4HA2, P4HB, PA2G4, PAAF1, PABPC1, PABPC4, PAFAH1B1, PAICS, PAIP1, PAIP2, PAK4, PANK2, PANK3, PAPSS1, PAPSS2, PARD3, PARG, PARK7, PARP1, PARP2, PATL1, PBRM1, PCBD1, PCBP1, PCBP2, PCDH7, PCDHGC3, PCK2, PCMT1, PCNA, PCSK5, PCSK6, PCYOX1, PCYT2, PDAP1, PDCD2L, PDCD4, PDCD5, PDCD6IP, PDCL, PDE12, PDE4D, PDE6D, PDHA1, PDIA3, PDIA4, PDIA6, PDK3, PDLIM5, PDS5A, PDXDC1, PDXP, PEF1, PEG10, PELO, PEPD, PES1, PEX14, PEX6, PFAS, PFDN2, PFDN4, PFKFB3, PFKL, PFKM, PFKP, PGAM5, PGD, PGK1, PGM2, PGM2L1, PGM3, PGP, PGRMC1, PGRMC2, PHAX, PHB1, PHB2, PHF8, PHGDH, PIK3R4, PIN4, PIP4K2A, PIP4K2B, PIP4K2C, PIP5K1C, PITHD1, PITPNB, PITRM1, PJA2, PKM, PKN2, PKP1, PLAA, PLBD2, PLCG1, PLD3, PLEC, PLEKHA1, PLEKHA5, PLIN3, PLOD1, PLOD2, PLOD3, PLRG1, PLS3, PLXNB2, PM20D2, PML, PMM1, PMM2, PMPCA, PMPCB, PMS1, PMS2, PMVK, PNN, PNO1, PNP, PNPLA6, PNPT1, POGLUT2, POGZ, POLA1, POLD1, POLD2, POLDIP2, POLE, POLR1A, POLR1B, POLR1C, POLR2A, POLR2B, POLR2C, POLR2E, POLR2H, POLR3A, POLR3C, POLRMT, POP1, POP4, POR, PPA1, PPA2, PPAN, PPAT, PPFIBP1, PPIA, PPIB, PPID, PPIL2, PPIL4, PPIP5K1, PPM1A, PPM1B, PPM1F, PPM1G, PPME1, PPP1CA, PPP1CB, PPP1CC, PPP1R12A, PPP1R14C, PPP1R7, PPP2CA, PPP2CB, PPP2R1A, PPP2R1B, PPP2R2A, PPP2R5E, PPP3CA, PPP3CB, PPP3CC, PPP4C, PPP4R1, PPP4R2, PPP4R3A, PPP5C, PPP6C, PPP6R1, PPP6R2, PPP6R3, PRC1, PRDX1, PRDX2, PRDX3, PRDX4, PRDX6, PREP, PRKAA1, PRKACB, PRKAR1A, PRKAR2A, PRKCA, PRKCD, PRKCI, PRKCSH, PRKDC, PRKRA, PRMT1, PRMT3, PRMT5, PROSER2, PRPF19, PRPF3, PRPF4, PRPF6, PRPF8, PRPS1, PRPS2, PRPSAP1, PRPSAP2, PRRC2A, PRRC2B, PRRC2C, PSAT1, PSEN2, PSMA1, PSMA3, PSMA4, PSMA5, PSMA6, PSMA7, PSMB1, PSMB2, PSMB4, PSMB5, PSMB6, PSMB7, PSMC1, PSMC2, PSMC3, PSMC4, PSMC5, PSMC6, PSMD1, PSMD11, PSMD12, PSMD13, PSMD14, PSMD2, PSMD3, PSMD4, PSMD5, PSMD6, PSMD7, PSMD8, PSME2, PSME3, PSME3IP1, PSME4, PSMG1, PSMG2, PSPC1, PTBP1, PTBP3, PTCD3, PTGR3, PTK2, PTMA, PTP4A2, PTPN1, PTPN11, PTPN12, PTTG1, PUF60, PUM1, PUS1, PUS7, PVR, PWP1, PXDN, PXN, PYCR2, PYGB, PYGL, QNG1, QSOX2, QTRT1, QTRT2, RAB10, RAB11A, RAB11FIP5, RAB13, RAB14, RAB18, RAB1A, RAB21, RAB27A, RAB2B, RAB30, RAB32, RAB35, RAB3D, RAB3GAP1, RAB3GAP2, RAB4A, RAB5A, RAB5B, RAB5C, RAB6A, RAB7A, RAB9A, RABEP1, RABGGTA, RABL3, RABL6, RACGAP1, RACK1, RAD17, RAD23A, RAD23B, RAD50, RALB, RALGAPA1, RANBP2, RANBP3, RANBP6, RANBP9, RANGAP1, RAP1B, RAP2A, RAP2C, RAPGEF1, RAPGEF6, RARS1, RARS2, RBBP4, RBBP7, RBM10, RBM12, RBM17, RBM22, RBM25, RBM27, RBM3, RBM39, RBM4, RBM41, RBM4B, RBMX, RCC1L, RCC2, RCN1, RCN2, RDH11, RDH14, RECQL, RECQL5, RELA, RETREG3, REXO2, RFC1, RFC2, RFC3, RFC4, RFC5, RFTN1, RGPD1, RHOA, RHOC, RHOG, RHOT2, RIF1, RIOK1, RIOK2, RIOX1, RIPK1, RLIG1, RLIM, RMDN3, RNASEH2B, RNF126, RNF20, RNF213, RNF220, RNF40, RNGTT, RNH1, RNMT, RNPEP, RO60, ROCK1, ROCK2, RPA1, RPAP3, RPIA, RPL10, RPL11, RPL13, RPL13A, RPL14, RPL15, RPL17, RPL18, RPL18A, RPL19, RPL22, RPL23, RPL26, RPL27A, RPL3, RPL30, RPL31, RPL35A, RPL36, RPL4, RPL5, RPL6, RPL7, RPL7A, RPL7L1, RPL8, RPL9, RPN1, RPN2, RPP38, RPS13, RPS14, RPS16, RPS17, RPS18, RPS19, RPS2, RPS20, RPS21, RPS25, RPS26, RPS27A, RPS28, RPS3, RPS3A, RPS4X, RPS4Y2, RPS5, RPS6, RPS7, RPS8, RPS9, RPSA, RPUSD1, RRAGA, RRAGB, RRAS2, RRBP1, RRM1, RRM2, RRP1, RSL1D1, RTCA, RTCB, RTRAF, RUFY1, RUVBL1, RUVBL2, SAAL1, SACM1L, SAE1, SAFB, SAFB2, SAMHD1, SAP18, SAR1A, SAR1B, SARM1, SARNP, SARS2, SART3, SATB2, SBDS, SBF1, SCAMP3, SCFD1, SCML2, SCRIB, SCRN1, SCYL2, SDF2, SDF2L1, SDF4, SDHA, SDHB, SEC11A, SEC13, SEC22B, SEC23A, SEC23B, SEC23IP, SEC24A, SEC24C, SEC31A, SEC61A1, SEC61B, SEC63, SEL1L, SEMA3C, SERBP1, SERPINB1, SERPINB12, SERPINB4, SERPINB6, SERPINF1, SERPINH1, SET, SETDB1, SF3A1, SF3A2, SF3A3, SF3B1, SF3B2, SF3B3, SF3B6, SFN, SFPQ, SFSWAP, SFXN1, SFXN2, SFXN3, SFXN4, SGTA, SH3GL1, SH3GL2, SH3GLB1, SH3GLB2, SHC1, SHCBP1, SHMT1, SHMT2, SHPK, SHTN1, SIN3A, SIRAL1, SIRT1, SIRT2, SKIC2, SKIC3, SKP1, SLAIN2, SLBP, SLC16A1, SLC1A5, SLC25A1, SLC25A10, SLC25A11, SLC25A13, SLC25A20, SLC25A22, SLC25A24, SLC25A4, SLC25A5, SLC25A6, SLC27A4, SLC2A1, SLC3A2, SLC4A1AP, SLFN11, SLIRP, SLK, SMARCA4, SMARCA5, SMARCB1, SMARCC1, SMARCC2, SMARCE1, SMC1A, SMC2, SMC3, SMC4, SMCHD1, SMS, SND1, SNRNP200, SNRNP40, SNRNP70, SNRPA, SNRPA1, SNRPD2, SNRPD3, SNW1, SNX17, SNX27, SNX4, SNX6, SNX9, SOD1, SORD, SORT1, SP1, SPAG5, SPAG9, SPART, SPATS2, SPCS2, SPDL1, SPG11, SPINDOC, SPNS1, SPTAN1, SPTBN1, SPTLC1, SRBD1, SRM, SRP14, SRP54, SRP68, SRP72, SRP9, SRPK1, SRPK2, SRPRA, SRPRB, SRRM2, SRRT, SRSF1, SRSF11, SRSF2, SRSF4, SRSF5, SRSF6, SRSF7, SRSF9, SSB, SSBP1, SSR3, SSRP1, SSU72, STAG2, STARD7, STAT1, STAT3, STIP1, STK10, STMN1, STOML2, STRAP, STRIP1, STRN, STT3A, STT3B, STUB1, STX18, STXBP2, STXBP3, SUCLG2, SUDS3, SUGT1, SULT1A3, SUMF2, SUPT16H, SUPT5H, SURF6, SYAP1, SYK, SYMPK, SYNCRIP, SYNGR2, SYNRG, SYVN1, TAB1, TACC1, TACC3, TAF15, TAGLN2, TANC1, TAPT1, TARBP1, TARDBP, TARS1, TARS2, TBC1D1, TBC1D15, TBC1D17, TBC1D20, TBC1D4, TBC1D9B, TBCB, TBCD, TBCE, TBL2, TBL3, TCEA1, TCEAL3, TCEAL4, TCERG1, TCOF1, TCP1, TDP2, TDRKH, TECR, TELO2, TERF1, TERF2IP, TES, TFAM, TFG, TFRC, TG, TGFBRAP1, TGM1, TGM3, THADA, THBS1, THEM6, THOC2, THOC3, THOC5, THOP1, THTPA, THUMPD1, THUMPD3, TIMELESS, TIMM17B, TIMM21, TIMM44, TIMM50, TIPRL, TJP2, TK1, TKFC, TKT, TLE1, TLN1, TLN2, TM9SF3, TMED10, TMED4, TMED7, TMED9, TMEM11, TMEM43, TMOD1, TMOD3, TMPO, TMSB4X, TMX1, TMX4, TNC, TNFAIP8, TNPO1, TNPO2, TOM1, TOMM20, TOMM34, TOMM40, TOMM70, TOP2A, TOP2B, TOR1A, TOR1AIP2, TOR1B, TP53BP1, TPI1, TPM3, TPM4, TPP2, TPT1, TRA2B, TRAF2, TRAP1, TRAPPC12, TRAPPC3, TRAPPC5, TRAPPC8, TRIM25, TRIM28, TRIM33, TRIM65, TRIP12, TRIP13, TRIP6, TRIT1, TRMT1, TRMT10C, TRMT112, TRMT1L, TRMT2A, TRMT5, TRMT6, TRMT61A, TRMT61B, TRMU, TRUB1, TSC1, TSC2, TSC22D2, TSEN2, TSFM, TSG101, TSLIG3A, TSLIG3B, TSN, TSNAX, TSPYL1, TSR1, TSR3, TST, TTC1, TTC13, TTC27, TTC39A, TTC4, TTF2, TTLL12, TUBA1A, TUBA1B, TUBA1C, TUBA3C, TUBA4A, TUBB, TUBB1, TUBB3, TUBB4A, TUBB6, TUBG1, TUBGCP2, TUFM, TUT4, TWF1, TWF2, TXLNA, TXLNG, TXN, TXNDC5, TXNL1, TXNRD1, TYMS, U2AF1, U2SURP, UAP1, UBA1, UBA2, UBA3, UBA6, UBAC2, UBAP1, UBE2E2, UBE2E3, UBE2K, UBE2M, UBE2N, UBE2NL, UBE2O, UBE2Q1, UBE2R2, UBE2S, UBE3A, UBE3C, UBE4A, UBE4B, UBL7, UBQLN4, UBR4, UBR5, UBR7, UBXN1, UBXN4, UBXN7, UCK2, UCKL1, UFD1, UFL1, UGDH, UGGT1, UGGT2, UHRF1, UIMC1, UMPS, UNC13B, UNC45A, UPF1, UPF3B, UQCRC1, UQCRC2, UQCRFS1, URGCP, URI1, USO1, USP11, USP14, USP15, USP19, USP24, USP34, USP39, USP47, USP5, USP7, USP8, USP9X, VARS1, VBP1, VCL, VCP, VDAC1, VDAC2, VIM, VPS13A, VPS16, VPS18, VPS26A, VPS26B, VPS29, VPS33A, VPS35, VPS36, VPS37C, VPS4A, VPS4B, VPS50, VPS51, VPS52, VRK1, WAPL, WARS1, WASF2, WASHC2A, WASL, WDHD1, WDR18, WDR26, WDR37, WDR41, WDR44, WDR45, WDR55, WDR62, WDR70, WDR73, WDR75, WDR77, WDR81, WDR91, WIPI2, WNK1, WRNIP1, XAB2, XIAP, XPO1, XPO5, XPO7, XPOT, XRCC4, XRCC5, XRCC6, XRN1, YARS1, YARS2, YBX1, YBX3, YES1, YOD1, YTHDC2, YWHAB, YWHAE, YWHAG, YWHAH, YWHAQ, YWHAZ, YY1, ZC3H15, ZC3HAV1, ZDHHC6, ZFYVE16, ZFYVE9, ZHX2, ZNF207, ZNF598, ZNF622, ZNF638, ZNG1A, ZNHIT6, ZRANB2, ZSWIM8, ZW10, ZZEF1
